Gene lists read by software from the paper's tables and supplementary files (Rummagene). Names were converted to human gene symbols, whatever the organism studied; row order is not kept.

Genes (18): IFIT2, IFIT3, IFI35, IL5, IL4I1, IL23A, IFIT5, TRIL, IRF5, IRAK3, IL34, IFI44, IFIT1, COL8A1, IRF7, IL27RA, IFIH1, IL37
Column: Table_1.docx-0-Unnamed_0
Caption: (TaKaRa) on a StepOne Real-Time PCR system (Thermo Fisher). Primer sequences are presented in **Supplementary Table 1**  Click here for additional data file

Paper: PMC8907630
